Paper: PMC10776790
Source: Rummagene, which extracts columns of genes from supplementary tables. Genes are given as human symbols even where the study used another organism, and not in the table's order.

Column: 41598_2024_51545_MOESM2_ESM.docx-0-Target_Name
Caption: controls with no identifiable placental pathology of significance. Patient demographics are listed in Table **1**  Supplementary Table 1
Genes (26): IL7R, CTLA4, CD44, CEACAM8, BAD, BCL2L11, FOXP3, CD34, CD68, PDCD1LG2, PTPRC, GZMA, CD27, GAPDH, NCAM1, BCL6, CD40, CD4, SMN1, ICOS, CD80, GZMB, CD274, CD8A, CD14, CD163
